Paper: PMC10042686
Gene lists read by software from the paper's tables and supplementary files (Rummagene). Names were converted to human gene symbols, whatever the organism studied; row order is not kept.

Column: aging-15-204547-s002.xls-Additional_Table_S1-Supplementary_Table_1_A_total_of_39_differentially_expressed_genes_were_identified; aging-15-204547-s003.xls-Additional_Table_S2-Supplementary_Table_2_The_gene_expression_matrix_in_the_training_set_GSE42955_combined_with_GSE57338
Caption: a total of 39 DEGs, including 18 upregulated and 21 downregulated DEGs, were identified (**Supplementary Table 1**)
Genes (38): ADAMTS4 ADAMTS9 ANKRD2 AOX1 ASPN C6 CD163 CYP4B1 DDX3Y DSC1 EIF1AY FCER1G FCN3 FRZB HBB HMGCS2 IFI44L IL33R LUM LYVE1 MGST1 MNS1 MXRA5 MYH6 MYOT NPPA OGN PHLDA1 PLA2G2A RNASE2 SERPINA3 SERPINE1 SFRP4 SLCO4A1 SMOC2 USP9Y UTY VSIG4
